Source: Rummagene, which extracts columns of genes from supplementary tables. Genes are given as human symbols even where the study used another organism, and not in the table's order.

Genes (1427): A1BG AARS1 AARS2 ABCA5 ABCD4 ABHD15 ABHD17B ABHD2 ABI2 ACAD11 ACADSB ACOT7 ACOX1 ACP5 ACTMAP ADA2 ADAM10 ADAM19 ADAM9 ADAT1 ADGRG5 ADNP ADPRH AEBP1 AFG2A AGO1 AGPAT5 AHCTF1 AHCY AHI1 AIDA AIRIM AKNA AKR1C3 ALDH5A1 ALDH6A1 ALG9 ALKBH1 AMBRA1 AMIGO2 ANGEL2 ANKFY1 ANKMY2 ANKRD12 ANKRD28 ANKRD36B ANKRD40 AP3S1 AP4B1 AP4E1 APOBEC3A APOBEC3D APOL1 APOL2 APP AQP3 ARAP2 ARFGEF2 ARHGAP12 ARHGAP19 ARHGAP24 ARHGEF2 ARHGEF7 ARID2 ARID3A ARID3B ARIH1 ARK2N ARL11 ARL17A ARMC10 ARMCX3 ARMCX5 ARSB ARSK ARV1 ASB8 ASCC3 ASPH ATF7 ATM ATOSA ATP10D ATP13A1 ATP13A2 ATP2A3 ATP6V0A1 ATP6V0A2 ATP8A1 ATP8B2 AZI2 B3GALNT2 B4GALT1 BAZ2A BBS4 BCAS4 BCL11A BCL2L11 BCL7A BDH2 BDP1 BET1L BEX2 BEX3 BIK BIRC6 BKGD BLNK BLZF1 BMP7 BMPR2 BPNT1 BPNT2 BPTF BRD3 BRD8 BRMS1L BRWD1 BSPRY BST1 BTBD3 C15orf40 C16orf86 C1GALT1 C2orf76 C3orf38 C3orf62 C4orf46 C5orf24 CA2 CAAP1 CABIN1 CAD CALU CAMKK1 CANX CARD11 CARD6 CARHSP1 CASP10 CASP8AP2 CAST CBFA2T2 CBLB CCDC125 CCDC14 CCDC18 CCDC183 CCDC186 CCDC30 CCDC50 CCDC66 CCDC69 CCL5 CCNT1 CCNT2 CCR1 CCR2 CCR6 CCSAP CCSER2 CD24 CD2AP CD320 CD36 CD3G CD4 CD52 CD68 CD79A CD82 CD84 CDC37L1 CDC50A CDCA7L CDIP1 CDK5RAP2 CDK9 CDR2 CDYL CEACAM8 CEP120 CEP126 CEP128 CEP135 CEP152 CEP19 CEP250 CEP43 CEP68 CERS6 CES2 CES3 CFAP119 CFAP97 CHD2 CHD6 CHD9 CHM CHORDC1 CHST12 CIB2 CIPC CKAP2 CKS1B CLASP1 CLASP2 CLCC1 CLCN3 CLCN5 CLEC16A CLEC2B CLEC2D CLEC4C CLIC4 CLMN CLN5 CLN8 CLPTM1 CMKLR1 CNEP1R1 CNNM3 CNOT4 CNOT6L COBLL1 COG3 COG5 COL24A1 COLGALT1 CORO1C COX18 COX6B2 CPEB4 CPED1 CPT1A CREB3L2 CRIM1 CRK CRY1 CRYBG3 CRYM CRYZ CSAD CSF2RB CSNK1E CSNK1G1 CSNK1G3 CSTF3 CTNS CUEDC1 CUX1 CUX2 CWF19L2 CXCR3 CXXC5 CYB561 CYB561D1 CYB5D1 CYBB CYFIP2 CYP20A1 CYP4V2 CYSLTR1 CYTH1 CYTH4 CYYR1 DAAM1 DACH1 DAG1 DAP DBR1 DCAF1 DCAF16 DCAF6 DCANP1 DCK DDB1 DDX20 DDX31 DDX51 DDX6 DENND2D DENND4A DENND4C DENND5B DENND6A DERL3 DFFA DFFB DHRS12 DICER1 DIPK1A DIS3 DLAT DMTF1 DMXL1 DMXL2 DNAAF10 DNAAF9 DNAJB14 DNAJB4 DNAJB9 DNAJC14 DNAJC24 DNAJC3 DNAJC9 DNASE1L3 DOP1A DPP4 DPPA4 DPY19L4 DSG2 DSN1 DST DSTYK DTNBP1 DTX4 DUSP5 DUSP6 DYNC2I1 DYNLT3 DYRK2 DZIP3 EAF1 EDEM3 EEF2K EFHC1 EGLN3 EHD1 EIF2AK2 EIF2AK3 EIF4ENIF1 EIF4G1 EIF5A2 ELAC1 ELAPOR1 ELF2 ELMO2 ENOSF1 ENPP2 ENPP4 ENTPD3 ENTPD4 EPHA2 EPHA4 ERAP1 ERAP2 ERCC6L2 ERGIC2 ERI1 ERN1 ERO1B ETAA1 ETS1 EXD2 EXOG EXPH5 F13A1 F2R FAABTP FAAP20 FAIM FAM114A1 FAM167A FAM168A FAM217B FAM221A FAM221B FAM24B FAM53C FANCD2 FANCF FANCM FASTKD1 FBLIM1 FBXL18 FBXL20 FBXL3 FBXO28 FBXO45 FCAR FCF1 FCRLA FDXACB1 FECH FEN1 FEZ1 FEZ2 FHIP2A FHL1 FKBP11 FKBP9 FLCN FLNB FLVCR1 FMNL3 FNBP1L FNIP1 FOCAD FOXK1 FOXRED2 FRMD4B FRYL FUT6 FYTTD1 FZD3 G2E3 GAB3 GAL3ST4 GALNT2 GALNT4 GALNT6 GALNT7 GAPT GARRE1 GATAD2A GATAD2B GBP4 GCC1 GCLM GCN1 GEMIN4 GEMIN5 GFI1 GFPT1 GGA2 GGCX GGH GK5 GLCCI1 GLCE GLG1 GLS GLT8D1 GMPPB GNA13 GNE GNPNAT1 GNPTAB GNS GOLGA3 GOLGA4 GOLGA8A GOLGA8B GOLPH3L GOPC GORAB GORASP2 GOSR1 GPATCH1 GPATCH11 GPATCH2 GPATCH2L GPD1L GPM6B GPR18 GRAMD2B GRK3 GSDMB GSTM3 GTF2A1 GTF2E1 GTF3C1 GTPBP3 GUCY1A1 GZMB H1-0 H2AC17 H2AC6 HAUS3 HAUS5 HAUS6 HBB HDHD3 HEATR5A HEATR5B HELZ HERC5 HEXIM1 HHAT HIF1AN HIGD1A HINT3 HIPK1 HIVEP1 HLTF HM13 HMBOX1 HNRNPA3 HPS4 HS3ST1 HSP90B1 HSPA13 HTRA2 HYCC2 HYOU1 ICA1L ICE2 IDE IDH3A IFI44 IFI44L IFIT2 IFIT3 IFNAR1 IFNLR1 IFRD1 IFT22 IFT80 IGF2R IL11RA IL12RB1 IL18R1 IL3RA IL4R IL6ST IMPA1 IMPACT INO80 INO80D INTS4 INTS6 IPO4 IPO5 IPO9 IRF4 IRF7 IRF8 IRF9 IRGQ ISCA1 ITCH ITGA4 ITM2A ITM2C ITPR1 JADE1 JAZF1 JCHAIN KAT2B KAT6A KBTBD6 KCNK1 KCTD10 KCTD20 KCTD5 KDM1A KDM3A KDM5B KHDC4 KIAA0319L KIAA0513 KIF13B KIF1B KIF20B KIF3A KIRREL3 KIZ KLF7 KLHL28 KLHL6 KLHL8 KLHL9 KLRD1 KMO KMT2A KPNA5 KPTN KREMEN1 KRI1 KRIT1 KRT5 KRT8 L1TD1 L3HYPDH L3MBTL3 LAMP2 LAMP5 LARP1B LBH LDLRAD4 LEMD3 LENG8 LEPROT LETM1 LHFPL2 LIME1 LIN52 LIN7C LLGL1 LMAN1 LMAN2L LMBRD1 LMNTD1 LNPK LNX2 LPIN1 LRBA LRCH1 LRCH3 LRIG2 LRP8 LRR1 LRRC36 LRRC58 LRRC8D LRRCC1 LSS LTO1 LXN LY9 LYRM7 LYSMD3 LZTFL1 MAD2L1 MAGED1 MAGT1 MAK16 MAN1A1 MAN2A1 MAN2A2 MAN2B1 MANF MAP1A MAP2K1 MAP2K6 MAPK14 MAPKAPK2 MARF1 MAST3 MBD4 MBOAT1 MBTPS1 MBTPS2 MCC MCFD2 MCOLN2 MDFIC MDM2 MDN1 MED1 MED23 MED26 MEF2D METTL16 METTL21A METTL6 METTL8 MEX3C MFSD12 MFSD2A MGA MGAT4A MGME1 MGST1 MIER3 MIGA1 MILR1 MIMS2 MIS12 MLLT6 MLXIP MME MMRN1 MNAT1 MOB1B MOGS MON2 MORN4 MPEG1 MPHOSPH8 MPP7 MPRIP MREG MRNIP MRPL39 MS4A6A MSMO1 MSRB3 MTAP MTMR1 MTMR4 MTMR9 MTOR MTPAP MTR MTRFR MTRR MTX3 MXD4 MXI1 MXRA7 MYB MYBL2 MYEF2 MYNN MYO9A MYSM1 N4BP2 NAA16 NAA25 NAA35 NADK NAE1 NAPB NAT1 NATD1 NBAS NCAPD3 NCAPG2 NCF4 NCOA7 NDC1 NDST2 NEDD1 NEDD9 NEK7 NEK8 NET1 NFKBID NFX1 NFYA NGLY1 NIBAN3 NIPA1 NKIRAS1 NLRC3 NLRP12 NLRP7 NME8 NMRK1 NMT2 NOL9 NOP56 NOTCH4 NPAT NPC2 NPLOC4 NQO1 NR1D2 NR2C2 NRDE2 NRF1 NSD2 NUBPL NUCB2 NUDCD1 NUDT17 NUDT19 NUMA1 NUP107 NUP155 NUP205 NUP43 NXPE3 OAS1 OAS2 OBI1 OCIAD2 ODC1 ODF2L OFD1 OGA OGT OPTN ORAI2 ORC6 ORMDL3 OSBPL1A OSGEPL1 OTUD3 OTUD6B OTULIN OXR1 OXSM P2RX1 P2RY14 P3H2 P3H4 P4HB PACS2 PACSIN1 PADI4 PAFAH2 PAG1 PAIP1 PALB2 PALD1 PALS1 PAN2 PAPLN PAPOLG PAQR7 PARD6B PARD6G PARP10 PARP11 PARP2 PATZ1 PAXBP1 PBX3 PBXIP1 PCBD2 PCF11 PCM1 PCMTD1 PCNT PCNX1 PCNX4 PCYOX1 PDCD2L PDCD4 PDE4DIP PDE7A PDIA4 PDLIM5 PECAM1 PEPD PER2 PEX5 PFKFB2 PGD PGGHG PGM2L1 PGM3 PGPEP1 PHAX PHC1 PHC3 PHEX PHF20L1 PHF3 PHF6 PHKB PHTF2 PHYH PI4KA PIAS3 PIBF1 PIGH PIGK PIGN PIK3AP1 PIK3C2A PIK3CG PIK3R4 PIKFYVE PILRB PIM1 PJA2 PKN2 PKNOX1 PLA2G15 PLA2G4A PLA2G6 PLCXD1 PLEKHA2 PLEKHM3 PLPP1 PLPP5 PLVAP PLXDC1 PLXNA4 PM20D2 PMEPA1 PMP22 PNOC PNPO POC5 POFUT4 POGLUT3 POGZ POLA1 POLB POLE POLK POLR2A POLR3A POMGNT1 POPDC1 POU2AF1 POU2F1 PPARA PPAT PPM1A PPM1B PPM1K PPP1R14B PPP1R16B PPP1R3B PPP4R2 PRDM1 PRKAA1 PRKACB PRKCA PRKD3 PROSER1 PRRC1 PRRC2B PRXL2A PSD4 PTAFR PTCRA PTEN PTGES2 PTK2 PTPN22 PTPRCAP PTPRJ PTPRM PTPRO PTPRS PUS3 QKI R3HDM1 RAB27A RAB3GAP2 RAB3IP RAB42 RABGAP1L RACGAP1 RAD1 RAD51AP1 RAD52 RANBP2 RANBP6 RAPGEF2 RAPGEF6 RASGRP4 RASSF1 RBBP9 RBL1 RBM15 RBM19 RBM26 RBM38 RBM43 RBM4B RBMS2 RCL1 RDH10 REC8 RECQL5 RELL1 RESF1 REXO2 RFC5 RFFL RFLNB RFT1 RGS2 RHBDD1 RHBDF2 RHEX RHOH RICTOR RINT1 RIOK2 RIOX2 RIPOR1 RMC1 RMDN2 RMDN3 RMND5B RNF11 RNF111 RNF125 RNF144B RNF19A RNF207 RNF213 RNF5 RNGTT RPA1 RPS6KA2 RPS6KA4 RPUSD2 RRBP1 RRM2 RRP15 RTN3 RUBCN RUBCNL RUNDC1 RUNX2 S100PBP SAMD9 SAMTOR SAP130 SC5D SCAMP5 SCAPER SCARB2 SCD5 SCMH1 SCML2 SCRN1 SCYL3 SDE2 SDHAF3 SEC11C SEC24A SEC24C SEC31B SEC61A1 SEC62 SEC63 SEL1L SELENOS SEMA3C SEMA4D SEMA7A SENP2 SENP5 SEPHS1 SERINC1 SERPINB9 SERPINF1 SERPINF2 SERPINI1 SERTAD2 SETBP1 SETD5 SETD7 SETMAR SETX SFMBT2 SFT2D2 SGCB SGSM1 SGTB SH3BP2 SHD SHLD2 SHPK SHQ1 SHROOM1 SIAH1 SIDT1 SIT1 SLA2 SLC10A7 SLC11A2 SLC12A2 SLC12A3 SLC12A6 SLC15A4 SLC16A7 SLC17A5 SLC18A2 SLC23A2 SLC25A15 SLC25A4 SLC25A45 SLC30A6 SLC30A7 SLC32A1 SLC33A1 SLC35E1 SLC35E3 SLC35F3 SLC36A4 SLC37A1 SLC38A1 SLC38A6 SLC38A9 SLC39A6 SLC39A7 SLC43A3 SLC44A2 SLC46A3 SLC4A7 SLC60A2 SLC67A2 SLC7A1 SLC7A11 SLC7A6 SLF2 SLFN11 SLK SLX4IP SMAD4 SMAD5 SMARCAD1 SMARCAL1 SMC4 SMC6 SMG7 SMIM14 SMIM15 SMIM3 SMPD3 SMYD4 SND1 SNRNP200 SNX13 SNX16 SNX22 SNX29 SNX9 SORL1 SP4 SPATS2 SPCS1 SPCS3 SPECC1L SPON2 SPRED1 SPSB2 SREK1IP1 SRPK2 SRPX SSH1 SSR3 ST3GAL2 ST3GAL5 ST6GALNAC4 ST6GALNAC6 ST7L STAMBPL1 STAP1 STAP2 STAT1 STK17A STMN1 STN1 STRBP STT3A STYX SUCLG2 SUPT3H SWSAP1 SYCP2L SYNJ2BP SYNRG SYT15 TADA1 TADA2B TAF8 TAP2 TARBP1 TASOR2 TASP1 TATDN3 TAX1BP3 TBC1D10A TBC1D13 TBC1D14 TBC1D20 TBC1D23 TBC1D25 TBC1D2B TBC1D32 TBC1D4 TBC1D8 TBCC TBL1XR1 TBXA2R TCF3 TCF4 TCHP TCL1A TCOF1 TCP11L1 TCTN1 TDRD3 TEP1 TERF1 TEX10 TEX2 TFB1M TFB2M TFDP2 TFRC TGDS TGFBR2 TGS1 THAP5 THAP6 TIGD1 TIPE1 TLK1 TLR10 TLR6 TLR7 TLR9 TM7SF2 TM7SF3 TM9SF1 TM9SF2 TM9SF3 TMEM128 TMEM168 TMEM170B TMEM184B TMEM209 TMEM213 TMEM242 TMEM245 TMEM267 TMEM268 TMEM33 TMEM38B TMEM41A TMEM53 TMEM63A TMEM68 TMEM8B TMEM91 TMIGD2 TMX3 TNFRSF21 TNFSF14 TNFSF8 TNKS TNPO1 TNRC6A TOGARAM1 TOP6BL TOPORS TOX2 TP53BP1 TPD52 TPM2 TRAF3 TRAF4 TRAM1 TRAPPC2 TRDMT1 TREML2 TRIM13 TRIM45 TRIM58 TRIM59 TRIM61 TRIM68 TRIP10 TRIP11 TRMT13 TRMT2B TRO TRPM2 TRRAP TRUB1 TSPYL2 TSPYL4 TTC13 TTC14 TTC3 TTC39A TTC39C TTPAL TUBD1 TUBG1 TUBGCP5 TUBGCP6 TULP4 TUT7 TVP23B TXLNA TXNDC5 TYW3 TYW5 UBE2D4 UBE2E3 UBE2G1 UBE2H UBE2J1 UBE2W UBIAD1 UBOX5 UBR2 UBR5 UEVLD UFL1 UGCG UGDH UGGT1 UHMK1 ULK4 UQCC6 USO1 USP19 USP24 USP40 USP46 USP9X USPL1 UTP15 UTP23 UTP3 UTRN VAMP1 VASH2 VCPIP1 VEGFB VEZT VGLL4 VILL VIPR2 VIRMA VOPP1 VPS13A VPS13B VPS13C VPS13D VPS53 VSIG1 WASF1 WASHC4 WDFY4 WDR26 WDR36 WDR37 WDR5B WDR6 WDR7 WDR89 WNT7B WWOX XBP1 XIAP XPO4 XPOT XRN1 YEATS2 YES1 YIPF5 YLPM1 YPEL1 ZBTB10 ZBTB18 ZBTB2 ZBTB21 ZBTB3 ZBTB33 ZBTB40 ZBTB44 ZBTB49 ZBTB8A ZC3H8 ZDHHC13 ZDHHC17 ZDHHC20 ZFAT ZFP14 ZFP64 ZFP82 ZFYVE16 ZFYVE26 ZGRF1 ZHX1 ZKSCAN4 ZKSCAN7 ZMYM2 ZMYND8 ZNF100 ZNF101 ZNF107 ZNF14 ZNF148 ZNF18 ZNF2 ZNF22 ZNF226 ZNF227 ZNF234 ZNF24 ZNF253 ZNF256 ZNF264 ZNF266 ZNF280D ZNF281 ZNF292 ZNF302 ZNF326 ZNF329 ZNF337 ZNF37A ZNF407 ZNF420 ZNF43 ZNF432 ZNF451 ZNF468 ZNF506 ZNF521 ZNF526 ZNF529 ZNF544 ZNF548 ZNF550 ZNF552 ZNF558 ZNF562 ZNF571 ZNF573 ZNF589 ZNF614 ZNF621 ZNF644 ZNF671 ZNF684 ZNF7 ZNF711 ZNF721 ZNF765 ZNF780A ZNF793 ZNF805 ZNF827 ZNF829 ZNF83 ZNF830 ZNF875 ZNF91 ZNRF2 ZRANB2 ZSCAN12 ZSCAN16 ZSCAN22 ZSCAN29 ZSWIM1 ZSWIM8 ZYG11B ZZZ3
Column: 13238_2015_140_MOESM2_ESM.xlsx-Table_S2_CD56_DC_low-NAME
Caption: Supplementary material 2 (XLS 380 kb)

Genes (122): ADCY3 AKR1B1 ATP5MC1 AVPI1 BLOC1S5 CASP9 CCDC90B CCL5 CCND3 CDC26 CFD CKS1B CLIC1 CNIH4 COA3 COMMD1 COX17 CSE1L DDX52 DEGS1 DENR DGCR6L DNAJA2 DUSP23 ECHS1 ELOB ERGIC2 EXOSC4 FAHD1 FAM13B FEN1 FGL2 FH GNGT2 GPN2 GSTP1 GYPC HDDC2 HMOX1 ICAM2 IFITM1 IFITM3 ISG15 KEAP1 LAT2 LCMT1 LILRA2 LLPH LNPEP LYRM1 MAP1LC3C MAPK6 MCM7 MGST3 MIF MRFAP1L1 MRPL12 MRPL13 MRPL27 MRPL53 MRPS12 MRPS23 MTHFD2 NAA38 NCBP1 NDUFB10 NDUFV2 NIF3L1 NKG7 NME1 NSMCE2 NUP37 NXT2 PACC1 PDCL3 PFDN5 PHAX PIGU PLAU PLAUR PLIN2 PMM1 POP7 PPCS PPIL3 PRMT1 PRNP PSMB5 RFC2 RNF181 RPL26L1 RPL36 RPS19BP1 RPS27L RRP7A SAAL1 SASH3 SCAND1 SDHAF2 SERGEF SERPINB8 SHMT2 SLC1A4 SLC9A4 SNRPG ST13 SUGT1 TCTN3 TFIP11 THG1L TIMM10 TIMP1 TMUB2 TPM3 TRAPPC5 TSPO TUBA1C TUBB UQCRH UROD YARS1 ZNF593
Column: 13238_2015_140_MOESM7_ESM.xlsx-Table_S7_BPDCN_high-Unnamed_0
Caption: Supplementary material 7 (XLS 42 kb)

Genes (1117): AAAS AASDHPPT ABCE1 ABHD15 ACAD11 ACADVL ACAP2 ACCS ACOX3 ACSL4 ACTR10 ACTR2 ADA2 ADAM10 ADCY7 ADD3 ADGRE2 ADIPOR1 ADPGK ADPRH AFTPH AGTPBP1 AHI1 AKAP13 AKAP9 ALG2 ALOX5AP AMZ2 ANAPC5 ANGEL2 ANKRD10 ANKRD11 ANKRD36B ANP32E ANTXR2 ANXA11 ANXA4 AP1G2 AP1S3 AP3S1 APBB1IP APLP2 APP AQR ARCN1 ARF3 ARF4 ARFGAP2 ARFIP2 ARGLU1 ARHGAP1 ARHGAP17 ARHGAP25 ARHGAP27 ARHGAP5 ARHGAP9 ARHGDIA ARHGEF1 ARHGEF6 ARHGEF7 ARL2BP ARL4A ARL4C ARL6IP6 ARMCX6 ARPC3 ARRDC1 ARSA ASB6 ATAD2B ATF3 ATF7IP ATG4B ATG4C ATP2B4 ATP5MC2 ATP5PO ATP6V0A1 ATP6V0C ATPAF2 ATRX AXL B4GALT1 BABAM2 BAIAP2 BAK1 BANK1 BBX BCAS2 BCAT2 BCKDHB BCL11A BCL2L13 BCOR BECN1 BEX4 BIN1 BIN3 BLNK BLTP3B BSDC1 BTAF1 BTG2 BTN2A1 CALCOCO1 CALM1 CANX CAPN1 CAPN2 CAPNS1 CASC3 CAT CBLL1 CBX6 CCDC22 CCDC91 CCNL1 CCNL2 CCNT2 CCT6A CD22 CD2AP CD300A CD302 CD37 CD4 CD5 CD55 CD82 CD83 CDC27 CDC50A CDC73 CDCA7L CDKN2AIP CDV3 CEP170 CEP350 CEP57 CERT1 CFLAR CHD9 CHID1 CHMP1B CHRAC1 CHURC1 CIAO1 CIAO2A CLEC2B CLEC4C CLIC3 CLINT1 CLK1 CLK4 CLN8 CLP1 CLPX CMKLR1 CNOT2 CNOT7 CNP CNPY3 COG3 COG7 COLGALT1 COMMD10 COPB2 COPS2 COPS9 CORO7 COX11 COX16 COX19 CPNE3 CPSF6 CPT1A CRCP CREB3L2 CRTC2 CRYM CSF2RA CSF2RB CSNK1A1 CTNNB1 CTNS CTSC CTSS CUEDC1 CUL1 CWC22 CX3CR1 CXCL8 CXXC5 CYB561A3 CYB5D1 CYBB CYFIP1 CYLD CYP20A1 CYTH1 CYTH2 CYTH4 CYTIP DAD1 DAPK1 DARS1 DAXX DBF4 DCK DCP1A DCUN1D2 DDX18 DDX21 DDX27 DDX3X DDX5 DEDD DEDD2 DEF8 DENND4B DERL3 DGKA DHRS1 DHTKD1 DHX29 DHX38 DHX9 DIAPH2 DMAC2 DMTF1 DNAJB14 DNAJB6 DNAJC10 DNAJC14 DNAJC2 DNAJC4 DNAJC7 DNASE1L1 DNASE1L3 DNM2 DOCK2 DOK1 DPF2 DPM2 DPP8 DPP9 DSN1 DTNBP1 DUSP1 DUSP22 DYNC1H1 E2F4 EAPP ECHDC1 EDEM1 EEF1A1 EI24 EID1 EIF1B EIF3G EIF4B EIF4ENIF1 EIF4H EIF5 EIPR1 ELAC2 ELF2 ELL ELMO1 ELMO2 ELOF1 ELP2 EMC4 EMP3 ENPP2 ENTPD6 EP300 EPHA2 EPHB1 EPS15 ERCC3 ERCC5 EREG ERGIC1 ERICH1 ERP44 ESD ETV3 FAABTP FAM107B FAM53C FAR1 FARSB FASTKD1 FASTKD5 FBXL12 FBXL5 FBXO27 FBXO7 FCHO1 FGD2 FGF5 FHIP1A FIG4 FIP1L1 FKBP11 FLII FLNB FLT3 FNBP4 FNTA FOS FOSB FTO FTSJ3 FUCA2 FUT7 FYN FYTTD1 G6PC3 GAA GAB3 GABARAPL2 GADD45A GALNT3 GALT GANC GAPT GCC2 GGA3 GGNBP2 GIT2 GLB1 GLIPR1 GLIPR1L2 GMPS GNB4 GNB5 GNG7 GNL3L GNPTAB GNS GOLGA4 GOLT1B GORASP1 GPATCH8 GPM6B GPR108 GPR183 GPS2 GRB2 GRN GRWD1 GSAP GSTK1 GTF2F1 GTF3C3 GTF3C6 GZMB H1-2 H1-4 H3-3B HAMP HDAC9 HEATR5B HECTD1 HERC1 HERPUD1 HHAT HIF1A HIP1 HIVEP1 HLA-DPA1 HLA-DPB1 HLA-DRB4 HMBOX1 HMOX2 HNRNPA1L2 HNRNPA2B1 HNRNPA3 HNRNPH1 HNRNPH2 HNRNPH3 HNRNPR HNRNPUL1 HPS1 HPS3 HRH2 HSD17B4 HSDL2 HTR3A HUS1 HVCN1 HYOU1 IARS1 ICAM1 IDH3A IDH3B IDS IER2 IFIT2 IFNAR2 IFT20 IFT52 IKZF1 IKZF5 IL10RA IL16 IL18R1 IL1B IL2RG IL3RA IL6R IMPA2 IMPACT ING1 ING3 INO80C INTS10 INTS12 IP6K2 IQCB1 IQGAP1 IQGAP2 IRAK4 IRF2 IRF2BP2 IRF4 IRF9 ISCA1 ISCU ISG20L2 ISOC1 ISY1 ITFG1 ITGA4 ITM2B ITPR1 IWS1 JAGN1 JAML JAZF1 JCHAIN JMJD1C JPT1 JUNB KAT5 KCNK17 KCNMB1 KCTD20 KDM3B KDM5A KLF4 KLF6 KMT2E KPNA2 KPNA3 KPNA6 KRT5 KTI12 KTN1 KYAT3 LAMP2 LANCL1 LARP4B LARP7 LEO1 LEPROT LILRA1 LILRA4 LILRA5 LILRB1 LILRB2 LIMD2 LIPA LITAF LMAN1 LMBRD1 LMF2 LPCAT3 LPP LRP10 LRPAP1 LRRC59 LRRFIP1 LTA4H LTK LTV1 LUC7L LUC7L2 LY9 LYN LYPLA1 LYPLA2 LYRM7 LYZ M6PR MAGED2 MAGT1 MAN1B1 MAN2B1 MAN2C1 MANBA MAP1A MAP1LC3B MAP2K6 MAP3K2 MAP3K8 MAP4K1 MAP4K4 MAPKAP1 MBD4 MCCC1 MCCC2 MCFD2 MCL1 MCOLN2 MEA1 MED11 MED13L MED29 MED30 MEF2C MEMO1 METAP1 METTL14 METTL3 MFF MFSD11 MGAT4A MGST1 MIA2 MIF4GD MIGA1 MITD1 MKNK1 MKNK2 MMGT1 MOAP1 MORC3 MORF4L2 MPHOSPH6 MPI MPPE1 MPV17 MRPL57 MRPS30 MRPS35 MRRF MSL3 MTCH2 MTF2 MTIF3 MTM1 MTMR10 MTREX MXD1 MYD88 MYO1E MYO9A N4BP2 N4BP2L1 N4BP2L2 NAAA NACA NADK NAGA NAGK NAMPT NANS NAPA NAPG NAT9 NBN NCBP2 NCOA1 NCSTN NDE1 NDEL1 NDRG1 NDUFS4 NECAP1 NEK8 NELFCD NFATC2IP NFKB1 NFKBIZ NFYC NGLY1 NIBAN3 NIN NIPA2 NIPSNAP3A NISCH NIT1 NKAP NKTR NLRP7 NMD3 NOL8 NOP56 NOP58 NOTCH2 NPC1 NPC2 NPEPPS NR4A2 NR4A3 NRAS NRBF2 NRDC NSMCE1 NT5C3A NTAN1 NUCLEOLIN NUDCD2 NUDT16L1 NUDT17 NUDT21 NUDT9 NUP210 NUP214 NUP54 NUTF2 NXF1 ODC1 OGA OGT ORMDL1 OSBPL9 OTUB1 OTUD6B OTULINL OXA1L OXR1 P2RX1 P2RY14 PAAF1 PACSIN1 PAIP1 PBX3 PCF11 PCID2 PCM1 PCMTD1 PCMTD2 PCSK7 PDCD4 PDCD6IP PDE6D PDIA3 PDIA5 PDK2 PDPK1 PDXDC1 PDZD11 PEPD PEX19 PFDN2 PFKFB2 PFKFB3 PFKL PFKP PGD PGS1 PHB2 PHC3 PHEX PHF11 PHF3 PHIP PHKB PHYHD1 PHYKPL PIAS1 PIAS3 PIGC PIGK PIGN PIGS PIH1D1 PIK3CD PIK3R5 PIM2 PIM3 PIP4K2A PIP4P1 PISD PITPNB PLAGL1 PLP2 PMF1 PNN PNOC PNPT1 PNRC1 POLB POLK POLR1D POLR1F PON2 PPHLN1 PPIB PPIL2 PPM1J PPP1CB PPP1R12A PPP1R2 PPP2R5C PPP4R3A PPP5C PPWD1 PQBP1 PRKACB PRKCB PRKCD PROC PRPF18 PRPF3 PRPF38B PRPF39 PRPF4 PRPS1 PRPSAP2 PSD4 PSMD11 PSMD12 PSMD9 PTDSS1 PTP4A1 PTPN22 PTPRC PTPRE PUM1 PUM3 PXK QDPR QRSL1 RAB14 RAB18 RAB5A RAB6A RABGGTB RABIF RAC1 RALB RANBP2 RAP1GDS1 RAP2C RASSF5 RBBP6 RBL2 RBM17 RBM26 RBM3 RBM38 RBM7 RBM8A RCL1 RECQL5 RER1 RFT1 RFX5 RGS1 RGS18 RGS2 RHBDD1 RHBDF2 RHOA RHOH RIOK1 RIOK2 RIOK3 RIPK2 RIPOR1 RIPOR2 RLF RMDN3 RNASEH1 RNASET2 RNF138 RNF139 RNF213 RNMT RPAP3 RPF1 RPL10 RPL15 RPL22 RPL28 RPL36A RPL37 RPL7A RPP14 RPP30 RPS23 RPS6KA3 RRAGC RRP9 RSL1D1 RSPRY1 RSU1 RTN3 RUFY1 RUNX2 S100PBP SAP130 SAP18 SART3 SATB1 SBDS SCAMP2 SCAMP4 SCAMP5 SCAPER SCARB1 SCARB2 SCN9A SCNM1 SCRN1 SDR39U1 SEC13 SEC16A SEC23A SEC24C SEC31A SEC62 SEC63 SECISBP2 SEH1L SEL1L3 SELL SELPLG SENP2 SENP5 SERPINB1 SERPINF1 SET SETD2 SETX SF1 SF3B2 SFT2D1 SGK1 SGSM3 SH2B3 SH2D3C SH3BGRL3 SH3KBP1 SH3TC1 SHOC2 SIDT1 SIK1 SINHCAF SKAP2 SKIC3 SKP1 SLA2 SLAMF7 SLC12A3 SLC1A5 SLC20A1 SLC23A2 SLC25A26 SLC25A28 SLC29A1 SLC2A8 SLC2A9 SLC30A5 SLC35A1 SLC35B2 SLC35H1 SLC37A1 SLC38A1 SLC3A2 SLC41A2 SLC46A3 SLC66A3 SLC7A7 SLC8B1 SMARCC2 SMC1A SMC5 SMC6 SMG7 SMIM11 SMPD3 SMU1 SNCA SNRNP70 SNRPA1 SNW1 SNX1 SNX2 SON SP110 SPCS1 SPIN1 SPN SPOP SPTLC1 SRGAP2 SRI SRP54 SRPK2 SRPRA SSB SSR3 ST3GAL4 ST6GALNAC4 STAG2 STAMBPL1 STARD3 STAT3 STAT6 STK11IP STK17B STRAP STT3A STT3B STX16 STX7 STXBP3 SUCLA2 SUPT20H SUPT4H1 SUPT5H SUPT7L SURF4 SUSD6 SVIP SYAP1 SYK SYNGR2 TACC1 TAF15 TAGAP TARDBP TAX1BP3 TBC1D22A TBC1D9B TBCC TBL1XR1 TBP TCERG1 TCF12 TCF25 TCF4 TCIRG1 TCP1 TCTA TENT2 TET2 TEX2 TFG THBD THOC2 THUMPD2 TIGD1 TIMM13 TINF2 TIPRL TLR9 TM9SF1 TM9SF4 TMED10 TMED4 TMEM106A TMEM123 TMEM138 TMEM179B TMEM214 TMEM43 TMEM63A TMEM70 TMEM80 TMX3 TNFAIP2 TNFRSF21 TNFSF13B TNPO3 TNRC6B TOB1 TOB2 TOE1 TOMM20 TOP1 TOP1MT TOP2B TOPORS TOX4 TPM4 TPP2 TPR TPRKB TPST2 TRA2A TRAF4 TRAK1 TRIM22 TRIM26 TRIM38 TRIM44 TRIP10 TRIP12 TRIT1 TRMT6 TRPC4AP TRPV2 TSPAN13 TSPAN3 TSPAN32 TSPYL2 TSR1 TTC14 TTC17 TTC31 TTLL3 TTYH2 TUBGCP4 TUT4 TUT7 TXN2 TXNDC5 U2AF1L4 UBA2 UBA3 UBAP1 UBE2A UBE2E3 UBE2W UBQLN1 UBR2 UCHL3 UCP2 UGCG UHMK1 UPF3A UQCRB USF2 USP11 USP16 USP3 USP33 UTP18 UVRAG UXT VAMP2 VAMP7 VAPA VASH1 VCP VDAC1 VHL VIM VPS36 VPS39 VPS45 VPS52 VTI1B WAC WAPL WASF2 WASHC2C WASHC5 WBP11 WDFY2 WDFY4 WDR1 WDR48 WDR54 WDR55 WDR77 WDR82 WDSUB1 WSB1 XBP1 XRCC5 YIPF6 YME1L1 YPEL5 YWHAE YWHAZ ZBTB20 ZBTB35 ZBTB43 ZC3H11A ZC3H12A ZC3H15 ZC3HAV1 ZDHHC17 ZDHHC6 ZEB1 ZEB2 ZFAND6 ZFAT ZFC3H1 ZFP36L2 ZKSCAN1 ZMYM2 ZNF106 ZNF136 ZNF24 ZNF281 ZNF3 ZNF326 ZNF394 ZNF410 ZNF44 ZNF468 ZNF589 ZNF638 ZNF655 ZNF791 ZNF793 ZNF83 ZRSR2
Column: 13238_2015_140_MOESM8_ESM.xlsx-Table_S8_BPDCN_Low-Unnamed_0
Caption: Supplementary material 8 (XLS 286 kb)

Genes (618): ABI3 ABR ACAA1 ACP3 ACRBP ACSF2 ACSL5 ACSS2 ADAM28 ADAM8 ADGRE2 ADISSP ADM AEN AIF1 AIG1 AIMP2 AKAP1 AKIRIN2 AKR1B1 ALDH2 ALDH3B1 ALDOC ALKBH7 ALOX5 AMPD2 ANPEP ANXA1 ANXA2 ANXA4 ANXA5 AOAH AP2S1 APEX1 APOBR AREG ARF5 ARF6 ARL2BP ARL4A ARRB1 ARRDC1 ARRDC2 ASAP1 ASB2 ASGR2 ASL ASS1 ATF5 ATG3 ATP1A2 ATP1B3 ATP5PO ATP6AP1 ATP6V0D1 ATP6V1F AURKAIP1 AVPI1 AXL BACC1 BAK1 BASP1 BCKDK BCL2A1 BID BIN1 BLVRA BLVRB BMAL1 C11orf21 C1orf162 CACNA2D3 CALHM2 CALM1 CAMKK2 CAMP CAPN2 CARD16 CASP1 CASP4 CASP9 CAVIN2 CCDC167 CCND3 CCNQ CCR7 CD163 CD2 CD22 CD244 CD300C CD300LB CD300LF CD33 CD48 CD5 CD55 CD58 CD59 CD69 CD72 CD79B CD86 CD9 CDC42SE1 CDH1 CEACAM4 CES1 CFD CFP CHCHD4 CHLSN CHMP2A CIMAP1B CKLF CLEC10A CLEC4A CLIC2 CLTA CLTB CMC4 CNN2 COA3 COL9A2 COMMD9 COTL1 COX5A CPPED1 CPVL CRIP1 CRYL1 CSF1R CSF3R CSK CSRNP1 CSRP1 CST3 CSTA CSTB CTSG CTSH CTSV CTSW CUEDC2 CX3CR1 CXCL16 CXCL8 CXCR2 CYC1 CYP2S1 DCXR DDIT4 DEF6 DENND3 DHRS3 DNASE1L1 DNPH1 DOK2 DPCD DPEP2 DPH7 DRAP1 DUSP1 DUSP2 DUSP23 DYNLT2B ECHDC2 ECSIT EEFSEC EFHD2 EHD4 EIF4A1 EIF4A3 EIF4E2 EMP1 EMP3 EREG ESYT1 ETHE1 ETV3 FAH FAM50A FBLN2 FBXL15 FCGRT FGL2 FGR FIBP FKBP1B FLI1 FLNA FLOT2 FOS FOSB FOSL2 FPR1 FTH1 FUCA2 FUOM FXYD5 FYN GAA GABARAP GADD45A GADD45GIP1 GALNS GAMT GAS7 GATB GBP2 GLIPR2 GLUL GNAI2 GNB2 GNG10 GNG2 GPR160 GPR183 GPR35 GPX3 GRPEL1 GSAP GSE1 GSTM4 GSTP1 GUSB GYPC GZF1 H2AJ HACD4 HAMP HAVCR2 HBEGF HCK HEXB HIGD2A HK1 HLA-DOB HLA-DPA1 HLA-DPB1 HLA-DQB2 HLA-DRA HMG20B HMGN1 HMOX1 HS1BP3 HSBP1 HSD17B10 HSPBP1 HYAL3 ICAM2 ICAM3 ICAM4 IDH2 IER3 IFI30 IFITM1 IFITM2 IFITM3 IFNGR1 IGSF6 IL18 IL1B IL1R2 IL1RN IL7 IMPA2 IMPDH1 ING1 INSIG1 IRF2 IRF5 ISG15 ISOC2 ITGA5 ITGAL ITGAX ITGB2 ITGB7 JPT1 JUNB KCNK6 KCNMB1 KLF4 KLF8 KLF9 LAGE3 LAMTOR2 LAMTOR4 LAT2 LCP2 LDHA LDLRAP1 LGALS1 LGALS2 LGALS3 LGALS9 LHFPL6 LILRA1 LILRA2 LILRA5 LIMA1 LIMD2 LITAF LMNA LRG1 LSM7 LST1 LTA4H LTBR LTK LY6E LY86 LYZ MACROH2A1 MAFF MAFG MAGEF1 MAP3K8 MARCKSL1 MED8 METRNL METTL26 MFNG MGLL MKRN1 MNDA MOB3A MPP1 MPST MPV17L2 MPZL3 MRPL12 MRPL23 MRPL33 MRPL41 MRPS15 MRPS2 MRPS24 MRPS26 MRPS34 MS4A7 MT2A MTHFD2 MTMR11 MTMR14 MUS81 MXD1 MYO1F MYO1G NAA38 NAPRT NCAM1 NCF2 NDRG2 NDUFA12 NDUFA13 NDUFA6 NDUFAF2 NDUFB2 NDUFB5 NDUFB7 NDUFB9 NDUFS4 NDUFS7 NFE2 NHERF1 NIBAN1 NINJ1 NIPSNAP2 NLRP3 NOSIP NQO2 NR4A1 NR4A2 NRM NSMCE4A NTAN1 NTHL1 NUDT2 NUDT3 NXT1 OASL OGFR OSGEP OSM OTULINL OXSR1 P2RY2 P2RY8 PAFAH1B3 PAK1 PARP9 PCBD1 PCK2 PDE6G PDLIM1 PDZD11 PER1 PFDN2 PFN1 PGAP3 PGLS PITPNA PKM PLAAT4 PLAU PLAUR PLBD1 PLCB2 PLIN2 PLK2 PLK3 PLOD1 PLOD3 PLS3 PLSCR1 PLSCR3 PLXDC2 PMAIP1 PMM1 POLR1H PON2 POR PPA1 PPIF PPM1G PPP1R14A PPP2R1A PPT1 PRAF2 PRAM1 PRCP PRELID1 PSMB6 PSTPIP1 PTGS1 PTPN12 PTPN18 PTPN6 PYCARD PYGL PYM1 R3HDM4 RAB20 RAB24 RAB29 RAB31 RAB32 RAB4A RAB8B RABGGTA RALA RALB RANBP1 RAP2B RASGEF1A RCE1 REEP4 REX1BD RGCC RGS10 RGS18 RGS19 RHOC RHOG RIN3 RIPK2 RNASEH2A RNF130 RNH1 RPL8 RPS2 RPUSD1 RUNX3 RUSC1 RUVBL2 S100A10 S100A11 S100A4 S100B SAMSN1 SAT1 SCNM1 SEC14L1 SEMA4A SERPINB6 SERTAD1 SFXN3 SGK1 SH3BGRL3 SH3GL1 SHMT1 SHMT2 SIDT2 SIGLEC6 SIGLEC7 SIGLEC9 SIRAL2 SIRPG SLA SLAMF7 SLC12A7 SLC16A3 SLC17A9 SLC25A1 SLC25A13 SLC25A3 SLC25A6 SLC27A3 SLC29A3 SLC2A3 SLC31A2 SLC4A3 SLC52A2 SLC7A7 SLC9A9 SMAD7 SMAGP SMAP2 SMCO4 SMOX SMS SNAI1 SNX8 SOX4 SP140 SPATA20 SPECC1 SPG21 SPNS1 SPOCK2 SQSTM1 SRD5A1 ST3GAL6 STING1 STX11 SULT1A1 SYNGR2 TAGAP TAMALIN TBXAS1 TCEA3 TENT5C TES TFEB TIAM1 TIMM10 TIMM17A TIMP1 TIPARP TIPE2 TM6SF1 TMC6 TMEM131L TMEM154 TMSB10 TNFAIP2 TNNI2 TOB1 TOGARAM2 TOP1MT TOR2A TOR3A TP53I3 TPI1 TPK1 TPPP3 TPRA1 TRAP1 TRAPPC5 TRMT6 TSEN34 TSPAN32 TSPAN4 TSPO TST TUBA1A TUBA4A TUBB2A TUBB4B TUBB6 TXNRD2 TYMP UBAC1 UBASH3B UBE2D1 UBL4A UNC119 UPK3A UPP1 UQCRC1 UQCRFS1 UROS USP3 VASH1 VASP VAT1 VDAC1 VDR VIM VSIR WARS1 WDR18 WDR41 YDJC YIF1A YIF1B YWHAH ZDHHC18 ZEB1 ZFP36 ZNF34 ZNF385A ZNF593 ZNHIT1 ZPR1 ZYX
Column: 13238_2015_140_MOESM1_ESM.xlsx-Table_S1_CD56_DC_High-NAME
Caption: Supplementary material 1 (XLS 173 kb)

Genes (13): BCL11A CD2AP CLEC4C GZMB IL3RA IRF7 LAMP5 LILRA4 NRP1 PACSIN1 TCL1A TLR7 TLR9
Column: 13238_2015_140_MOESM4_ESM.docx-0-1
Caption: Supplementary material 4 (DOC 34 kb)

Genes (19): CD86 CTSG CTSH CTSW HLA-DMA HLA-DMB HLA-DOA HLA-DOB HLA-DPA1 HLA-DPB1 HLA-DQA1 HLA-DQA2 HLA-DQB1 HLA-DQB2 HLA-DRA HLA-DRB1 HLA-DRB3 HLA-DRB4 HLA-DRB5
Column: 13238_2015_140_MOESM3_ESM.docx-0-
Caption: Supplementary material 3 (DOC 35 kb)

Paper: PMC4383756
